Paper: PMC7017630 (part 13 of 13)
Source: Rummagene, which extracts columns of genes from supplementary tables. Genes are given as human symbols even where the study used another organism, and not in the table's order.

Column: 12915_2020_743_MOESM12_ESM.xlsx-Duck_Lung__3_LPvHP-chicken_ortholog
Caption: in quail, we examined pathway and GO term enrichment of DEGs (see Additional file **12**)  List of differentially expressed genes, FDR < 0.05 and fold change > 1.6 in infection study
Genes (806): ABCA1 ABCA3 ABCA9 ABCB6 ABI3BP ACCS ACER2 ACSL6 ACTA1 ACTC1 ACVR2A ADAM10 ADAM19 ADAM28 ADAM8 ADAMTS1 ADAMTS12 ADAMTS17 ADAMTS2 ADAMTS6 ADAMTSL1 ADAP2 ADCY2 ADCY8 ADCYAP1R1 ADD2 ADIPOQ ADK AFF2 AFG2A AGBL3 AGO1 AGRN AHSG AK2 AKAP19 AKT3 ALAS1 ALDH1A2 ALDH1L2 ALDOB ANK1 ANKS4B ANLN ANO8 ANTXR1 ANXA1 ANXA8 AOAH AOX1 APCDD1L APIP APOA1 APOLD1 AQP3 AR ARG2 ARHGAP11A ARHGAP18 ARHGAP25 ARHGAP32 ARHGAP35 ARHGEF4 ARID5B ART4 ASAP3 ASPG ASPSCR1 ASS1 ASXL3 ATF3 ATOH8 ATP11A ATP12A ATP5F1E ATP8A2 ATRX AXDND1 AXIN2 B3GNT2 B3GNT7 B4GALNT3 BACH2 BAG3 BAG5 BATF3 BCL2L15 BHMT BLVRA BMP3 BNIP3L BRPF3 BUB1 C1QA C1QB C1QC C1QTNF12 C1QTNF6 C1R C1S C5AR1 CA2 CA4 CACHD1 CACNB4 CADM3 CARD9 CARS1 CCDC80 CCN1 CCN2 CCND1 CCNE2 CCNL1 CCR4 CCR7 CD164 CD200R1 CD274 CD34 CD44 CDC25A CDH11 CDH13 CDKN1A CDO1 CENPF CEP250 CETN3 CFAP90 CHD7 CHORDC1 CISH CKAP2 CLEC3B CLIP1 CLIP2 CLTCL1 CMIP CMPK2 CMTM7 CNDP2 CNKSR3 COL12A1 COL21A1 COL3A1 COL6A6 COLEC10 COLEC12 CPAMD8 CPE CPQ CPT1A CPZ CREM CRISPLD2 CRYM CSF2RB CSF3R CSRNP1 CTPS1 CTSB CTSK CTSS CUEDC1 CX3CL1 CXCR1 CYBB CYGB CYP26B1 CYTL1 DACH1 DCHS1 DCN DDB1 DDHD1 DDX60 DENND11 DENND2D DEPTOR DGKD DGKQ DHX58 DIRAS2 DLGAP5 DLL4 DMD DNAJA1 DNAJA4 DNASE2B DNM1 DPP10 DPT DPYD DRAM1 DRC9 DSCAM DSP DUSP1 DUSP10 DUSP22 DUSP6 DYSF ECE1 ECM2 EDAR EDIL3 EDN1 EDN2 EEF2K EFEMP1 EGR1 EIF2AK2 EIF2B2 ELAPOR2 ELAVL4 ELFN1 ELL ELN ELOVL7 EMP2 ENDOD1 ENDOV ENPP1 ENPP4 ENPP6 ENTREP1 EPB41 EPB41L4A EPS8 EPS8L2 EVPL F10 F13A1 F2R F5 FAAH FABP5 FAM13A FAM3D FAT2 FBH1 FBLIM1 FBLN1 FBLN2 FBXO3 FBXW4 FECH FGA FGFBP1 FGFR2 FGG FGL1 FHIP1B FHL1 FIBIN FKBP10 FKBP1A FKBP4 FKBP5 FLT4 FMNL2 FMO3 FN1 FNDC1 FNDC5 FNIP1 FOS FOSL2 FOXG1 FRAS1 FREM3 FRMD1 FSCN1 FSTL1 FUT7 FZD10 FZD8 GABRR1 GALNT15 GALNT17 GBE1 GC GCH1 GCNT4 GEM GFI1B GLIS1 GMIP GP1BB GPC2 GPCPD1 GPM6B GPR27 GPR63 GPRIN3 GRB10 GREB1L GREM2 GRK5 GSDMA GSTA4 GYPC H1-0 HACD4 HAS2 HBEGF HCK HELZ2 HERC2 HERC3 HEY1 HFM1 HHEX HIF1A HMOX1 HOPX HP1BP3 HPX HRH3 HSP90AA1 HSPA2 HSPA5 HSPA8 HSPH1 HTATSF1 HTR1B HTR1D IFI35 IFI6 IFIT5 IFNGR1 IGF1R IGF2BP2 IGF2BP3 IGFBP1 IGFBP2 IGFBP3 IL13RA1 IL13RA2 IL17RA IL18R1 IL18RAP IL1R2 IL36R IL7R INF2 INPP4A IP6K3 IRF7 ITGA2 ITGA8 ITGB2 ITPK1 JAK2 JAKMIP1 JAKMIP2 JAM2 JCHAIN KBTBD11 KCNJ8 KCNK17 KCNK4 KCNQ1 KCNQ3 KCNS1 KDM7A KEL KIAA1549 KIT KLF15 KLF6 KLHL8 KREMEN1 KRT19 KRT7 LAMA4 LAMB1 LAMC1 LAMC2 LAMP3 LATS2 LCN15 LCP1 LDAF1 LDHA LGALS1 LGALS8 LIMK2 LIPG LITAF LMOD1 LPAR1 LPCAT2 LPCAT3 LPGAT1 LRATD1 LRATD2 LRP4 LRRC1 LRRC15 LRRC32 LRRC3B LRRC8A LRRN1 LSAMP LTB4R LUM LY96 MAFB MAGI1 MAMDC2 MAN1A2 MANBA MANSC1 MAP3K5 MAP3K8 MAPK11 MAPK14 MARCO MAST2 MAT1A MCAM MCF2L MDFIC MDGA2 MECR MERTK MGP MGST1 MICAL1 MISP MITD1 MLKL MME MMEL1 MMP11 MMP15 MMP2 MMP9 MN1 MOCOS MOV10 MPPED1 MRC2 MSH4 MTMR10 MX1 MXRA5 MXRA8 MYD88 MYH10 MYLIP MYO1F MYORG NAAA NABP1 NAMPT NARF NCF1 NCF4 NCOA4 NDNF NDRG1 NEFL NEO1 NET1 NFAM1 NFE2L2 NFIL3 NFKBIA NFKBIZ NIBAN1 NID2 NIPAL4 NMI NOTUM NPAS2 NPC1 NPTX2 NR4A1 NR4A3 NRBP2 NREP NRGN NRP2 NSD2 NT5C1B NT5C2 NT5C3A NT5DC2 NT5E NTN4 NTNG1 NUAK1 NUDT5 NXN NXPH2 NYX OAF OASL OGFR ONECUT3 ORM1 OTUD1 P2RX7 PALM PAQR7 PARM1 PARP12 PARP9 PCBD1 PCBP2 PCDH7 PCSK2 PDE10A PDE4B PDGFD PDIA5 PDK1 PDK4 PDLIM5 PDZRN4 PGAP2 PHACTR2 PHF19 PHTF2 PID1 PIK3AP1 PIM3 PITPNM3 PKD1 PLAU PLCL1 PLEKHG1 PLEKHO1 PLIN2 PLK1 PLPP7 PLTP PLXNC1 PM20D2 PMAIP1 POLR3G PPARG PPARGC1A PPM1K PRCP PRDM1 PRELP PRKAR1B PROM1 PROSER2 PROZ PRSS35 PSD PSMD10 PSPH PSTPIP1 PTCHD1 PTGDS PTPN6 PTPRF PTPRJ PTPRU PTS RAB11FIP5 RAB20 RAB26 RAB32 RAB9A RAC2 RAC3 RAPGEF5 RASGEF1A RBM24 RBM38 RDH10 RECK REEP1 RELN REPS2 RGN RGS10 RGS18 RGS2 RGS3 RHAG RHCE RHOB RHOBTB3 RHPN2 RIMKLB RIPK3 RND2 RNF130 RNF213 RNF223 ROBO1 RPRML RSAD2 S100A6 S100A9 S1PR1 S1PR3 SAMD12 SAMD9L SAMHD1 SAT1 SBNO2 SCARA5 SCARB2 SCNN1A SCPEP1 SDC4 SELE SELENBP1 SELENOO SELP SEMA3A SEMA5A SEMA5B SERPINA1 SERPINB10 SERPINF1 SERPINI1 SGCG SGSM3 SH3BP4 SH3BP5 SHCBP1 SHISA2 SHROOM1 SIK1 SIPA1L2 SLA SLC18A2 SLC1A2 SLC1A6 SLC25A22 SLC25A24 SLC25A29 SLC25A30 SLC25A37 SLC25A4 SLC26A9 SLC29A1 SLC2A3 SLC30A10 SLC35F3 SLC38A2 SLC3A1 SLC41A3 SLC46A3 SLC4A11 SLC4A4 SLC5A8 SLC6A2 SLC7A2 SLIT3 SLITRK6 SMOC1 SMTNL2 SNX8 SOAT1 SOCS3 SOD3 SOX18 SOX6 SPAM1 SPART SPATS2 SPHK1 SPI1 SPIC SPINK5 SPINK7 SPON1 SPRY1 SPSB1 SQSTM1 SRPK1 SSTR1 SSTR4 ST6GALNAC2 STAB2 STAT1 STC1 STEAP3 STK17A STOM STOML1 STOX2 SULF2 SUSD6 SYK SYNE1 SYNM SYNPO2 SYT8 SYTL5 TACC2 TAOK3 TC2N TDRP TEN1 TENM3 TES TESC TF TFEC TFRC TGFBI TGM4 THBS1 THEMIS THEMIS2 THRSP TIMP4 TLDC2 TLL1 TLN2 TLR4 TMCC3 TMEFF2 TMEM117 TMEM14C TMEM154 TMEM26 TMEM273 TMEM45A TMEM86A TMOD4 TMSB15B TNC TNFRSF10B TNFRSF11B TNFRSF19 TNFRSF21 TNFRSF6B TNFSF15 TNFSF4 TNIP2 TNRC6B TOP2A TOX3 TP53I11 TPH1 TPRN TPTE2 TRAF3 TRANK1 TRDMT1 TREM2 TRIM25 TRIM35 TRPC4 TRPM6 TRPS1 TSC22D3 TSPAN32 TSPO2 TTLL7 TTR TUBB1 TUBD1 UACA UBR2 UCHL1 UGT8 UNC13C UNC13D USP18 USP53 UTRN VASH1 VCAM1 VEGFD VGLL1 VGLL3 VIPR1 VIPR2 VPS13B VPS13C VPS37B VTN VWF WBP4 WDHD1 WFDC1 WIF1 WNT16 WNT2B WNT3A WNT7A WSCD2 WTIP WWC2 YPEL1 ZBTB16 ZBTB18 ZC3HAV1 ZDHHC2 ZNF366 ZRANB2 ZYX

Column: 12915_2020_743_MOESM12_ESM.xlsx-Duck_Lung__3_LPvHP-quail_ortholog
Caption: in quail, we examined pathway and GO term enrichment of DEGs (see Additional file **12**)  List of differentially expressed genes, FDR < 0.05 and fold change > 1.6 in infection study
Genes (748): ABCA1 ABCA3 ABCB6 ABI3BP ACCS ACER2 ACSL6 ACTA1 ACTC1 ACVR2A ADAM10 ADAM19 ADAM28 ADAM8 ADAMTS1 ADAMTS12 ADAMTS17 ADAMTS2 ADAMTS6 ADAMTSL1 ADAP2 ADCY2 ADCY8 ADCYAP1R1 ADD2 ADIPOQ ADK AFF2 AFG2A AGBL3 AGRN AHSG AK2 AKT3 ALAS1 ALDH1A2 ALDH1L2 ALDH2 ALDOB ANK1 ANKS4B ANLN ANO8 ANTXR1 ANXA1 ANXA8L1 AOAH AOX1 APCDD1L APIP APOA1 APOLD1 AR ARG2 ARHGAP11A ARHGAP18 ARHGAP25 ARHGAP32 ARHGAP35 ARHGEF4 ARID5B ART4 ASPG ASPSCR1 ASS1 ASXL3 ATF3 ATOH8 ATP11A ATP12A ATP5F1E ATP8A2 ATRX AXDND1 AXIN2 B3GNT2 B3GNT7 B4GALNT3 BACH2 BAG3 BAG5 BATF3 BCL2L15 BGLAP BLVRA BMP3 BNIP3L BRPF3 BUB1 C1QA C1QB C1QC C1QTNF12 C1QTNF6 C1R C1S CA4 CACHD1 CACNB4 CADM3 CARD9 CARS1 CCDC80 CCN1 CCN2 CCND1 CCNE2 CCNL1 CCR4 CCR7 CD164 CD34 CD44 CDC25A CDH11 CDH13 CDKN1A CDO1 CENPF CEP250 CETN3 CFH CHD7 CHORDC1 CISH CKAP2 CLEC3B CLIC3 CLIP1 CLIP2 CLTCL1 CMIP CMPK2 CMTM7 CNDP2 CNKSR3 COL12A1 COL21A1 COL3A1 COL6A6 COLEC10 COLEC12 CPAMD8 CPE CPQ CPT1A CPZ CREM CRISPLD2 CSF3R CSRNP1 CTPS1 CTSB CTSS CUEDC1 CX3CL1 CYGB CYTL1 DACH1 DCHS1 DCN DDB1 DDHD1 DDX60 DENND11 DENND2D DGKD DGKQ DHX58 DIRAS2 DLGAP5 DLL4 DMD DNAJA1 DNAJA4 DNASE2B DNM1 DPP10 DPT DPYD DRAM1 DRC9 DSCAM DSP DUSP1 DUSP10 DUSP22 DUSP6 DYSF ECE1 ECM2 EDAR EDN1 EDN2 EEF2K EFEMP1 EGR1 EIF2AK2 EIF2B2 ELAPOR2 ELAVL4 ELFN1 ELL ELN ELOVL7 EMP2 ENDOD1 ENDOV ENPP1 ENPP6 ENTREP1 EPB41 EPB41L4A EPS8 EPS8L2 EVPL EXT1 F10 F13A1 F2R F5 FAM13A FAM3D FAT2 FBH1 FBLIM1 FBLN1 FBLN2 FBXO3 FBXW4 FECH FGA FGFBP1 FGFR2 FGG FGL1 FHIP1B FHL1 FIBIN FKBP10 FKBP1A FKBP4 FKBP5 FLT4 FMN2 FMNL2 FN1 FNDC1 FNDC5 FNIP1 FOS FOSL2 FRAS1 FRMD1 FSCN1 FSTL1 FUT7 FZD10 FZD8 GALNT15 GALNT17 GBE1 GC GCH1 GCNT4 GEM GFI1B GLIS1 GMIP GP1BA GP1BB GPCPD1 GPM6B GPR27 GPR63 GPRIN3 GRB10 GREB1L GREM2 GRK5 GSDMA GYPC HACD4 HAS2 HBEGF HCK HELZ2 HEY1 HFM1 HHEX HIF1A HMOX1 HOPX HP1BP3 HPX HRH3 HSD11B2 HSP90AA1 HSPA2 HSPA5 HSPA8 HSPB9 HSPH1 HTATSF1 HTR1B HTR1D IFNGR1 IGF1R IGF2BP2 IGF2BP3 IGFBP1 IGFBP2 IGFBP3 IL13RA1 IL13RA2 IL17RA IL18R1 IL18RAP IL1R2 IL7R INPP4A IP6K3 IRF7 IRS2 ITGA2 ITGA8 ITGB2 ITPK1 JAK2 JAKMIP1 JAKMIP2 JAM2 JCHAIN KBTBD11 KCNJ8 KCNK17 KCNQ1 KCNQ3 KCNS1 KDM7A KEL KIAA1549 KIT KLF15 KLF6 KLHL8 KREMEN1 LAMA4 LAMB1 LAMC1 LAMC2 LAMP3 LATS2 LCP1 LDAF1 LGALS1 LGALS8 LIMK2 LIPG LITAF LMOD1 LPAR1 LPCAT2 LPCAT3 LPGAT1 LRATD1 LRATD2 LRP4 LRRC1 LRRC32 LRRC3B LRRC8A LRRN1 LSAMP LUM LY96 MAFB MAGI1 MAMDC2 MAN1A2 MANBA MANSC1 MAP3K5 MAP3K8 MAPK11 MAPK14 MARCO MAT1A MCAM MCF2L MDFIC MECR MERTK MGP MGST1 MICAL1 MISP MITD1 MLKL MME MMEL1 MMP11 MMP15 MMP2 MMP9 MN1 MOCOS MOV10 MRC2 MSH4 MTMR10 MXRA5 MXRA8 MYD88 MYH10 MYLIP MYO10 MYO1F NAAA NABP1 NAMPT NARF NCF1 NCF4 NCOA4 NDNF NDRG1 NEFL NEO1 NET1 NFAM1 NFE2L2 NFIL3 NFKBIA NFKBIZ NIBAN1 NID2 NIPAL4 NMI NMRK2 NOTUM NPAS2 NPC1 NPTX2 NR4A1 NR4A3 NRBP2 NRGN NRP2 NSD2 NT5C2 NT5C3A NT5DC2 NT5E NTN4 NTNG1 NUAK1 NUDT5 NXN NXPH2 NYX OAF OGFR ORM2 OTUD1 P2RX7 PALM PAQR7 PARM1 PARP14 PARP9 PCBD1 PCDH7 PCSK2 PDE10A PDE4B PDGFD PDIA5 PDK4 PDLIM5 PDZRN4 PERP PGAP2 PHACTR2 PHF19 PHTF2 PID1 PIK3AP1 PIM3 PITPNM3 PKD1 PLAGL1 PLAU PLCL1 PLEKHG1 PLEKHO1 PLIN2 PLK1 PLPP7 PLTP PLXNC1 PM20D2 PMAIP1 POLR3G PPARG PPARGC1A PPM1K PRCP PRDM1 PRELP PRKAR1B PROM1 PROSER2 PROZ PRSS35 PSD PSMD10 PSMD9 PSPH PSTPIP1 PTCHD1 PTGR2 PTPN6 PTPRF PTPRJ PTPRU PTS RAB11FIP5 RAB20 RAB26 RAB32 RAB44 RAB9A RAC2 RAC3 RAPGEF5 RASGEF1A RBM24 RDH10 RECK REEP1 RELN REPS2 RGS10 RGS18 RGS2 RGS3 RHAG RHCE RHOB RHOBTB3 RHPN2 RIMKLB RNASET2 RND2 RNF130 RNF213 RNF223 ROBO1 RSAD2 S1PR1 S1PR3 SAMD12 SAMHD1 SAT1 SBNO2 SCARA5 SCARB2 SCNN1A SCPEP1 SDC4 SELE SEMA3A SEMA5A SEMA5B SERPINF1 SERPINI1 SGCG SGSM3 SH3BP4 SH3BP5 SHCBP1 SHISA2 SHROOM1 SHTN1 SIK1 SIPA1L2 SKP1 SLA SLC18A2 SLC1A2 SLC1A6 SLC25A22 SLC25A24 SLC25A29 SLC25A30 SLC25A37 SLC25A4 SLC26A9 SLC29A1 SLC2A3 SLC30A10 SLC35F3 SLC38A2 SLC3A1 SLC41A3 SLC43A3 SLC46A3 SLC4A11 SLC4A4 SLC5A8 SLC6A2 SLC7A2 SLIT3 SLITRK6 SMOC1 SMTNL2 SNX8 SOAT1 SOCS3 SOD3 SOX18 SOX6 SPAM1 SPART SPATS2 SPHK1 SPI1 SPIC SPIDR SPON1 SPRY1 SPSB1 SQSTM1 SRPK1 SSTR1 SSTR4 ST6GALNAC2 STAB2 STAT1 STC1 STEAP3 STK17A STOM STOML1 STOX2 SULF2 SUSD6 SYK SYNM SYNPO2 SYT8 SYTL5 TACC2 TAOK3 TC2N TDRP TENM3 TES TESC TF TFEC TFRC TGFBI TGM4 THBS1 THEMIS THEMIS2 TIMP4 TLDC2 TLL1 TLN2 TLR4 TMCC3 TMEFF2 TMEM117 TMEM154 TMEM26 TMEM45A TMEM86A TMOD4 TMSB15B TNC TNFRSF11B TNFRSF19 TNFRSF21 TNFRSF6B TNFSF15 TNFSF4 TNIP2 TNRC6B TOP2A TOX3 TP53I11 TPH1 TPRN TRAF3 TRANK1 TRDMT1 TRIM25 TRIM35 TRPC4 TRPM6 TRPS1 TSC22D3 TSPO2 TTLL7 TUBB1 TUBD1 UACA UBR2 UCHL1 UGT8 UNC13C UNC13D USP18 USP53 UTRN VASH1 VCAM1 VEGFD VGLL1 VGLL3 VIPR1 VIPR2 VPS13B VPS13C VPS37B VTN VWF WBP4 WDHD1 WFDC1 WIF1 WNT16 WNT2B WNT3A WNT7A WSCD2 WTIP WWC2 YPEL1 ZBTB16 ZBTB18 ZDHHC2 ZNF366 ZRANB2 ZYX

Column: 12915_2020_743_MOESM14_ESM.xlsx-Sheet1-Gene
Caption: infection, which showed no or very low response in chicken and quail (Additional file **14**)  List of the cluster of genes upregulated in duck at day 1 during HPAI infection, with the corresponding fold changes in each species. NS = Not significantly differentially regulated
Genes (171): ABCA8 ABCA9 ADAP2 ADAR ANXA10 APAF1 ASPG ATXN3 B2M BATF3 BCL2L15 BIRC2 BRWD1 C1R C1S C3AR1 CADM1 CALCOCO2 CARS1 CCL19 CCL5 CCNA2 CEPT1 CMPK2 CMTR1 CNP COL14A1 COL6A1 COL6A2 COL6A6 COL9A3 COMMD8 CSF2RB CX3CL1 DDA1 DDX60 DHX58 DNAJB9 DNAJC13 DNAJC7 DNMBP DRAM1 DRAM2 DSEL EFCAB3 ELAVL2 ENDOV EPSTI1 FBH1 FBXW11 FGF7 GFUS GGA2 GGT5 GPR160 HACD4 HCRTR2 HELZ2 HRH1 IFI6 IFIH1 IFIT5 IFNAR2 IFNG IGF2BP3 IL13RA1 IL4I1 INF2 IP6K2 IRF1 IRF2 IRF7 KLHL10 L3MBTL3 LARP4B LITAF LY6E LYST MAP3K14 MARCKSL1 MITD1 MOV10 MRTFB MX1 NAMPT NCOA7 NFKB1 NLRC5 NMI NR2E1 NT5C1B NT5C3B NUB1 OASL OGFR OPTN OR4S2 OR5AS1 ORC1 OTUD4 P2RX4 PARP12 PARP14 PARP9 PFKP PIGA PLA2G6 PLCL2 PLOD1 PLVAP POSTN PSME4 PXK RAB40B RASGEF1B RBM43 RBMS1 RMDN3 RNF114 RNF144B RNF19B RNF213 RP9 RPA1 RSAD2 RSPRY1 SAMD9L SAMHD1 SARAF SCARB2 SHISA5 SLBP SLC25A29 SLC6A15 SMPD4 SNX3 SNX6 SOCS1 STARD3NL STAT1 STOML1 STX17 SYNE1 TAP1 TAP2 TDRD6 TDRD7 THEMIS2 TLDC2 TLR3 TMPRSS2 TNFAIP2 TOR2A TRAF2 TRAFD1 TRANK1 TRIM13 TRIM25 TSPAN32 TTC3 TUT4 UBA2 URI1 USP18 USP25 VCAM1 WDFY1 ZC3HAV1 ZCCHC2 ZDHHC2 ZNFX1

Column: 12915_2020_743_MOESM1_ESM.xlsx-Supp1-feather_keratin_1-like_1
Caption: As part of an ongoing project to investigate hemogenic endothelium commitment and HSC production [**1**]  List of unannotated quail genes and their manual annotation
Genes (764): AASS ABCA13 ABHD16A ABO ABRA ACAP1 ACCS ACHE ACOT1 ACP3 ACR ACRBP ACSS1 ACTN1 ACTN4 ACTR3 ACYP2 ADAM20 ADAMTS4 ADAP1 ADGRB2 ADGRL1 ADGRL2 ADH5 ADI1 AFP AGO4 AIFM2 AKAP11 AKAP7 AKAP9 AKR1B1 AKR1B10 AKR1B15 AKR1C2 ALOXE3 ANAPC5 ANG ANKK1 ANKRD13D ANO2 ANP32B ANTXR2 ANXA10 AP1G1 APH1B APOBEC3H APOL6 AQP3 ARAP2 ARHGAP32 ARHGAP33 ARHGEF28 ARL4C ARSH ASB5 ASH1L ASIC2 ASTL ATAD2B ATG2B ATP11B ATP9A ATRN ATRX ATXN7L1 AUH B4GALT6 BCAN BCL3 BCLAF3 BEND7 BEST1 BHMT BICRAL BOD1L1 BPIFA1 BPIFC BRD3 BRD4 BRI3 BRWD1 BSN C11orf87 C1orf226 C5 C5orf22 C5orf47 CA3 CACNG7 CADM3 CALCA CALHM5 CAPN13 CAPN14 CARD8 CASKIN2 CCDC112 CCDC150 CCDC169 CCDC3 CCDC66 CCNF CCNI2 CCR9 CD200 CD72 CD8A CDC37L1 CDC42SE1 CDH4 CDH7 CDIP1 CDK18 CEBPZOS CENATAC CEP152 CEP164 CEP350 CEP43 CETN1 CETN2 CFAP70 CFAP97D2 CFD CHADL CHD7 CHEK1 CHIA CHL1 CHM CHMP3 CHRNB1 CHST9 CITED1 CLCN3 CLCN5 CLCN6 CLDN18 CLEC4E CLVS1 CMBL CNKSR1 CNKSR2 CNMD CNOT6L CNTN3 COG3 COL1A1 COL4A3 COX16 COX18 COX20 CPA1 CPSF2 CREB1 CRIPT CSF2 CSF2RB CSNK1E CSPG4 CTSL CUL9 CWC27 CXCL13 CXCL8 CXXC5 CYB5R2 CYB5R3 CYGB CYP1A1 CYP24A1 CYP26B1 CYP2R1 CYP2U1 CYP39A1 CYP46A1 CYP4V2 CYP7B1 CYP8B1 DAPK2 DCAF12 DCDC1 DDIAS DDX10 DEFB119 DENND2A DGAT2 DHTKD1 DKK2 DNAJB5 DOCK2 DOCK7 DPH6 DPM1 DSCAM DTNB DZIP1L EBF3 EDNRB EEPD1 EGFL6 EGFL7 EIF4G2 EIF5B ELOA EMP1 EMX1 ENC1 ENPP4 ENTPD5 EOLA1 ERO1A ETNK1 EXOC1 EXOC3 EYS F11 FAAH FADS1 FAM107A FAM149A FAM20B FAM20C FAM47E FAM76B FARP2 FBRS FBXL14 FBXO15 FBXW7 FGF1 FGL1 FIP1L1 FLCN FMN1 FNTB FOLR1 FRAS1 FREY1 FRY FRYL FTL FTO FYCO1 FYRD1 G6PD GABRA2 GABRA3 GABRB2 GABRG3 GABRP GARIN1A GBA3 GIMAP1 GIMAP8 GJA3 GJB2 GLCE GLRA3 GLYATL3 GNAL GNG11 GOLGA6B GOLGB1 GPAT3 GPATCH2L GPN3 GPR26 GPRASP1 GPRIN2 GRHL2 GRM2 GRSF1 GSE1 GTF2A1L GTF2E1 GZMA H2AZ1 HACL2 HBS1L HEBP2 HECTD4 HELLS HEPH HERC2 HERC3 HERC4 HES1 HIF1AN HMGN3 HMX2 HOXA1 HRH3 HSD17B11 HSD3B7 HSFY1 HSPA12A HSPA12B HTR1E HTR3A HTR7 IAH1 IBTK IFITM3 IFNB1 IGF1 IGF1R IGF2R IGSF22 IL15RA IL18 IL2RA IL6R INCENP INF2 ING2 INTS6L IQCB1 IRGQ IRX3 ITPKB ITPRIPL1 KALRN KBTBD6 KCNMB2 KCNQ1 KCTD12 KCTD16 KDM2A KDM5C KDR KHDRBS2 KIAA0930 KIF14 KIF1C KIFBP KLF12 KLF5 KLHL41 KLKB1 KMT2A KMT2D KY LARS2 LCA5L LDB3 LDHA LGI1 LIG4 LIN54 LIPF LIPM LMBRD2 LNX2 LONRF3 LPAR6 LRIG2 LRP4 LRPPRC LRRC69 LRRC7 LRRC9 LTBP1 LUC7L2 LXN LY6E LY6K LYAR LYSET LZTS3 MACF1 MAGI2 MAP10 MAP2K4 MAP2K5 MAP3K20 MAP7 MAPK12 MAPK3 MARVELD3 MAS1 MCCC2 MDGA2 MDH1B MEGF9 MEIS2 MEPE MESP1 MESP2 METTL25 MGAT4C MIA2 MICAL2 MID2 MMP3 MNS1 MRC1 MROH2B MRPS25 MS4A7 MSI1 MTIF2 MTNR1A MUC5AC MUC5B MYH11 MYH14 MYH7 MYORG MYZAP NAALAD2 NALF2 NAP1L1 NCAPG2 NCAPH NCEH1 NCF1 NDNF NDST3 NDUFC2-KCTD14 NEB NECTIN4 NEIL2 NFE2L2 NFIC NHLRC4 NHSL1 NHSL2 NKD1 NKX2-8 NLRC5 NLRP2 NMUR1 NOG NOM1 NOTCH2 NOXA1 NPAS3 NPEPPS NPIPB13 NPLOC4 NPM1 NR4A3 NREP NRG4 NRP1 NSG1 NT5C1A NUAK2 NUBPL NUDT12 NUDT3 NUGGC ODF4 OPA3 OPLAH OPN4 OR14C36 OR14J1 OR2AT4 OR4S2 OR52K1 OR52K2 OR5AS1 OR5M8 OSBPL7 OSMR OXGR1 P2RY10 PABIR1 PAFAH1B1 PAICS PAK6 PALM2AKAP2 PANX2 PAPPA2 PARM1 PCBP4 PCDH15 PCDH17 PCDH7 PCDH9 PCMT1 PCTP PDCD2 PDE4DIP PDE5A PDIK1L PDS5A PHF6 PHF7 PICALM PIKFYVE PKDCC PKHD1 PLA2G4E PLAC8 PLCB3 PLCG1 PLD3 PLEK2 PLEKHA2 PLEKHH2 PLEKHM3 PLG PLOD2 PLXNB2 PMAIP1 PNMA2 POFUT2 POLG POLR1B POPDC1 POU2F1 POU2F2 PPARD PPHLN1 PPIL6 PPIP5K1 PPP1R12B PPP1R18 PPP2R3B PPP3CA PPRC1 PRAG1 PRDM2 PREPL PRG2 PRG4 PRKD1 PRLHR PRLR PRPS2 PRR12 PRRG4 PRSS12 PSEN2 PSG9 PSMC3IP PSMC4 PSMD8 PTEN PTPN4 PTPRC PTPRK PTPRZ1 PXDC1 PYGB RAB1A RACGAP1 RAD50 RAD52 RANBP2 RAP1GDS1 RAPGEF2 RAPGEF6 RASL11A RASSF5 RBFOX2 RBM33 RBM41 RBM47 RCBTB1 RCBTB2 RCN3 RDH10 RDH13 RERG RFX2 RGCC RGPD6 RGS19 RHD RHNO1 RHOBTB3 RHOV RIC8B RICTOR RIMS1 RINL RNF166 RNFT1 RORA RPL17 RPL28 RPL36A RPP38 RPS8 RRAGB RSPH6A RXFP1 S100A13 S1PR1 SAA1 SAMD10 SBSPON SCAND3 SCN5A SDR16C5 SEC22C SELENOO SELP SERPINA1 SERPINB1 SERPINB9 SERTAD2 SESN3 SEZ6L2 SFRP2 SFTPA1 SGCE SGSM2 SH3GL3 SH3KBP1 SH3RF1 SH3TC2 SHB SIRPD SKIL SLBP SLC14A2 SLC22A15 SLC24A5 SLC25A17 SLC25A22 SLC26A2 SLC26A7 SLC28A3 SLC3A2 SLC4A4 SLC67A1 SLC6A13 SLC71A2 SLC9A7 SMC1B SNAP23 SNAPC1 SNCB SOAT1 SORBS1 SOX6 SPATA2 SPINK1 SRP9 SRRM1 SRRM2 SRRM4 SRSF5 ST6GALNAC6 STAG2 STIMATE STK3 STK33 STRBP STX19 STX3 STYX SULT1B1 SULT6B1 SYDE1 SYNGAP1 TAF11 TAF4 TBC1D30 TBCEL TEF TELO2 TENM2 TESMIN TH THRSP TIAM1 TLR1 TM9SF3 TMED5 TMEM106A TMEM126B TMEM14C TMEM178B TMEM38B TMEM92 TMPRSS11E TNF TNFRSF1A TNFRSF1B TNFSF15 TOP2B TOPORS TOR1AIP2 TP53INP1 TPRG1 TRAF3IP2 TRIM13 TRIM34 TRIM66 TRIM7 TRIM8 TRIM9 TRIML2 TRPM3 TSNARE1 TSPAN2 TTN TUBA1A TWF1 UBA5 UBE2E2 UBE2G2 UBE2K UBE2L3 UBE2W UBN2 UBR7 UPK3B UQCC6 USP3 USP47 USP6NL USP9X UTF1 UTS2R VASH1 VCAN VDAC1 VIP VPS52 WASF2 WASL WDCP WDR31 WDR83OS ZAR1 ZBBX ZBTB44 ZC3H11A ZC3H4 ZC3H7B ZDHHC2 ZDHHC23 ZFYVE26 ZMAT1 ZNF106 ZNF207 ZNF30 ZNF333 ZNF398 ZNF483 ZNF484 ZNF501 ZNF518A ZNF519 ZNF521 ZNF536 ZNF562 ZNF689 ZNF718 ZNF777 ZNF780A ZNF793 ZNF827 ZNF845 ZSWIM5 ZZZ3

Column: 12915_2020_743_MOESM15_ESM.xlsx-Summary-Unnamed_4
Caption: key families involved in influenza and immune response, focussing on the lung (Additional file **15**)  Regulation of IFITM, MHC and TLR family genes in quail, chicken and duck following HPAI and LPAI infection
Genes (10): FOXG1 HLA-DMA HLA-DRA ID1 TAP1 TAP2 TLR3 TLR4 TLR5 TLR7
